Paper: PMC9243087 (part 1 of 3)
Source: Rummagene, which extracts columns of genes from supplementary tables. Genes are given as human symbols even where the study used another organism, and not in the table's order.

Column: 41467_2022_31430_MOESM5_ESM.xlsx-GISTIC2_0-1p21_3
Caption: either had allogeneic stem cell transplants (allo-SCT), or had low tumor purity (<20%) following CD1**3**  Supplementary Data 3
Genes (60): ABCA4, ABCD3, ALG14, ARHGAP29, BARHL2, BCAR3, BRDT, BTBD8, C1orf146, CCDC18, CCN1, CDC7, CLCA1, CLCA2, CLCA4, CNN3, COL24A1, DDAH1, DIPK1A, DNTTIP2, DR1, EPHX4, EVI5, F3, FNBP1L, GBP1, GBP2, GBP3, GBP4, GBP5, GBP6, GBP7, GCLM, GFI1, GLMN, GTF2B, HFM1, HS2ST1, KYAT3, LMO4, LRRC8B, LRRC8C, LRRC8D, MTF2, ODF2L, PKN2, PTBP2, RBMXL1, RPAP2, RPL5, RWDD3, SH3GLB1, SLC44A3, TGFBR3, TLCD4, TLCD4-RWDD3, TMED5, ZNF326, ZNF644, ZNHIT6

Column: 41467_2022_31430_MOESM5_ESM.xlsx-GISTIC2_0-17p13_1
Caption: either had allogeneic stem cell transplants (allo-SCT), or had low tumor purity (<20%) following CD1**3**  Supplementary Data 3
Genes (20): ATP1B2, CD68, CHRNB1, DNAH2, EFNB3, EIF4A1, FXR2, MPDU1, POLR2A, SAT2, SENP3, SHBG, SLC35G6, SOX15, TNFSF12, TNFSF12-TNFSF13, TNFSF13, TP53, WRAP53, ZBTB4

Column: 41467_2022_31430_MOESM5_ESM.xlsx-GISTIC2_0-13q14_2
Caption: either had allogeneic stem cell transplants (allo-SCT), or had low tumor purity (<20%) following CD1**3**  Supplementary Data 3
Genes (87): AKAP11, ALG11, ALG5, ARL11, ATP7B, CAB39L, CBY2, CCDC122, CCDC70, CDADC1, COG3, COG6, CPB2, CSNK1A1L, CYSLTR2, DGKH, DHRS12, DLEU7, DNAJC15, EBPL, ELF1, ENOX1, EPSTI1, ERICH6B, ESD, EXOSC8, FAM124A, FAM216B, FNDC3A, FOXO1, FREM2, GPALPP1, GTF2F2, HTR2A, INTS6, ITM2B, KBTBD6, KBTBD7, KCNRG, KCTD4, KPNA3, LACC1, LCP1, LHFPL6, LPAR6, LRCH1, MED4, MLNR, MRPS31, MTRF1, NAA16, NEK5, NHLRC3, NUDT15, NUFIP1, PHF11, POSTN, PROSER1, RB1, RCBTB1, RCBTB2, RGCC, RNASEH2B, RUBCNL, SERP2, SERPINE3, SETDB2, SIAH3, SLC25A15, SLC25A30, SPRYD7, STOML3, SUCLA2, SUPT20H, TMEM272, TNFSF11, TPT1, TRIM13, TRPC4, TSC22D1, TTL, UFM1, UTP14C, VWA8, WBP4, WDFY2, ZC3H13

Column: 41467_2022_31430_MOESM5_ESM.xlsx-GISTIC2_0-8p21_3
Caption: either had allogeneic stem cell transplants (allo-SCT), or had low tumor purity (<20%) following CD1**3**  Supplementary Data 3
Genes (94): ADAM28, ADAM7, ADAMDEC1, ADRA1A, ATP6V1B2, BIN3, BMP1, BNIP3L, C8orf58, CCAR2, CCDC25, CDCA2, CHMP7, CHRNA2, CLU, CSGALNACT1, DCTN6, DMTN, DOCK5, DOK2, DPYSL2, DUSP4, EBF2, EGR3, ELP3, ENTPD4, EPHX2, ESCO2, EXTL3, FBXO16, FGF17, FHIP2B, FZD3, GFRA2, GNRH1, GSR, GTF2E2, HMBOX1, HR, INTS10, INTS9, KCTD9, KIF13B, LEPROTL1, LGI3, LOXL2, LPL, LZTS1, MBOAT4, NEFL, NEFM, NKX2-6, NKX3-1, NPM2, NUDT18, NUGGC, PBK, PDLIM2, PEBP4, PHYHIP, PIWIL2, PNMA2, PNOC, POLR3D, PPP2CB, PPP2R2A, PPP3CC, PSD3, PTK2B, PURG, R3HCC1, RBPMS, REEP4, RHOBTB2, SARAF, SCARA3, SCARA5, SFTPC, SH2D4A, SLC18A1, SLC25A37, SLC39A14, SORBS3, STC1, STMN4, TEX15, TNFRSF10A, TNFRSF10B, TNFRSF10C, TNFRSF10D, TRIM35, UBXN8, XPO7, ZNF395

Column: 41467_2022_31430_MOESM5_ESM.xlsx-GISTIC2_0-14q32_13
Caption: either had allogeneic stem cell transplants (allo-SCT), or had low tumor purity (<20%) following CD1**3**  Supplementary Data 3
Genes (141): ABCD4, ACOT1, ACOT2, ACOT4, ACOT6, ACYP1, ADCK1, AHSA1, ALDH6A1, ALKBH1, ANGEL1, AREL1, ASB2, ATXN3, BATF, BBOF1, BTBD7, CALM1, CATSPERB, CCDC197, CCDC88C, CEP128, CHGA, CIPC, CLMN, COQ6, COX8C, CPSF2, DDX24, DGLUCY, DICER1, DIO2, DLST, DNAL1, EFCAB11, EIF2B2, EML5, ENTPD5, ERG28, ESRRB, FAM161B, FAM181A, FBLN5, FCF1, FLRT2, FLVCR2, FOS, FOXN3, GALC, GLRX5, GOLGA5, GON7, GPATCH2L, GPR65, GPR68, GSC, GSTZ1, GTF2A1, HEATR4, IFI27, IFI27L1, IFI27L2, IFT43, IRF2BPL, ISCA2, ISM2, ITPK1, JDP2, KCNK10, KCNK13, LGMN, LIN52, LRRC74A, LTBP2, LYSET, MIDEAS, MLH3, MOAP1, NDUFB1, NEK9, NGB, NOXRED1, NPC2, NRDE2, NRXN3, OTUB2, PGF, PNMA1, POMT2, PPP4R3A, PPP4R4, PRIMA1, PROX2, PSMC1, PTGR2, PTPN21, RIN3, RIOX1, RPS6KA5, RPS6KL1, SAMD15, SEL1L, SERPINA1, SERPINA10, SERPINA11, SERPINA12, SERPINA3, SERPINA4, SERPINA5, SERPINA6, SERPINA9, SLC24A4, SLIRP, SNW1, SPATA7, SPTLC2, STON2, SYNDIG1L, SYNE3, TC2N, TDP1, TGFB3, TMED10, TMED8, TMEM63C, TRIP11, TSHR, TTC7B, TTC8, TTLL5, UBR7, UNC79, VASH1, VIPAS39, VRTN, VSX2, YLPM1, ZC2HC1C, ZC3H14, ZDHHC22, ZNF410

Column: 41467_2022_31430_MOESM5_ESM.xlsx-GISTIC2_0-6q25_3
Caption: either had allogeneic stem cell transplants (allo-SCT), or had low tumor purity (<20%) following CD1**3**  Supplementary Data 3
Genes (35): ACAT2, ARID1B, CLDN20, CNKSR3, DYNLT1, EZR, FBXO5, FNDC1, GTF2H5, IPCEF1, MAS1, MRPL18, MTRF1L, MYCT1, NOX3, OPRM1, PNLDC1, RGS17, RSPH3, SCAF8, SERAC1, SNX9, SOD2, SYNJ2, SYTL3, TAGAP, TCP1, TFB1M, TIAM2, TMEM181, TMEM242, TULP4, VIP, WTAP, ZDHHC14

Column: 41467_2022_31430_MOESM5_ESM.xlsx-GISTIC2_0-2q37_1
Caption: either had allogeneic stem cell transplants (allo-SCT), or had low tumor purity (<20%) following CD1**3**  Supplementary Data 3
Genes (37): ALPG, ALPI, ALPP, ARMC9, ATG16L1, B3GNT7, C2orf72, CAB39, CHRND, CHRNG, COPS7B, DGKD, DIS3L2, ECEL1, EFHD1, EIF4E2, GIGYF2, GPR55, HTR2B, INPP5D, ITM2C, KCNJ13, NEU2, NGEF, NMUR1, NPPC, NUCLEOLIN, PDE6D, PRSS56, PSMD1, PTMA, SAG, SNORC, SPATA3, TEX44, TIGD1, USP40

Column: 41467_2022_31430_MOESM5_ESM.xlsx-GISTIC2_0-11q22_3
Caption: either had allogeneic stem cell transplants (allo-SCT), or had low tumor purity (<20%) following CD1**3**  Supplementary Data 3
Genes (36): AASDHPPT, ACAT1, ALKBH8, BIRC2, BIRC3, CARD16, CARD18, CASP1, CASP12, CASP4, CASP5, CUL5, CWF19L2, DCUN1D5, DDI1, DYNC2H1, ELMOD1, GRIA4, GUCY1A2, KBTBD3, MMP1, MMP10, MMP12, MMP13, MMP20, MMP27, MMP3, MMP7, MMP8, MSANTD4, NPAT, PDGFD, RAB39A, SLC35F2, SLN, TMEM123

Column: 41467_2022_31430_MOESM5_ESM.xlsx-GISTIC2_0-1q22
Caption: either had allogeneic stem cell transplants (allo-SCT), or had low tumor purity (<20%) following CD1**3**  Supplementary Data 3
Genes (294): ACP6, ADAM15, ADAM30, ADAMTSL4, ADAR, ANKRD34A, ANKRD35, ANP32E, ANXA9, APH1A, AQP10, ARHGEF2, ARNT, ASH1L, ATP1A1, ATP8B2, BCL9, BGLAP, BNIPL, BOLA1, C1orf54, C1orf56, C2CD4D, CA14, CASQ2, CCT3, CD101, CD160, CD2, CD58, CDC42SE1, CELF3, CERS2, CFAP141, CGN, CHD1L, CHRNB2, CHTOP, CIART, CKS1B, CLK2, CRCT1, CREB3L4, CRNN, CRTC2, CTSK, CTSS, DAP3, DCST1, DCST2, DENND4B, DPM3, ECM1, EFNA1, EFNA3, EFNA4, ENSA, ENTREP3, FCGR1A, FDPS, FLAD1, FLG, FLG2, FMO5, GABPB2, GATAD2B, GBA1, GDAP2, GJA5, GJA8, GLMP, GOLPH3L, GON4L, GPHRA, GPHRB, H2AC18, H2AC19, H2AC20, H2AC21, H2BC18, H2BC21, H3C13, H3C14, H3C15, H4C14, H4C15, HAO2, HAX1, HCN3, HJV, HMGCS2, HORMAD1, HRNR, HSD3B1, HSD3B2, IGSF3, IL6R, ILF2, INTS3, ITGA10, IVL, JTB, KCNN3, KHDC4, KPLCE, KPRP, KRTCAP2, LAMTOR2, LCE1A, LCE1B, LCE1C, LCE1D, LCE1E, LCE1F, LCE2A, LCE2B, LCE2C, LCE2D, LCE3A, LCE3B, LCE3C, LCE3D, LCE3E, LCE4A, LCE5A, LCE6A, LELP1, LENEP, LINGO4, LIX1L, LMNA, LTAP1, LYSMD1, MAB21L3, MAN1A2, MCL1, MEF2D, MEX3A, MINDY1, MLLT11, MRPL9, MRPS21, MSTO1, MTMR11, MTX1, MUC1, NBPF10, NBPF11, NBPF14, NBPF15, NBPF9, NHLH2, NOTCH2, NPR1, NUDT17, NUP210L, OAZ3, OTUD7B, PAQR6, PBXIP1, PDE4DIP, PDZK1, PEX11B, PGLYRP3, PGLYRP4, PHGDH, PI4KB, PIAS3, PIP5K1A, PKLR, PLEKHO1, PMF1, PMF1-BGLAP, PMVK, POGZ, POLR3C, POLR3GL, POU5F1B, PPIAL4A, PPIAL4C, PPIAL4D, PPIAL4E, PPIAL4F, PPIAL4G, PRKAB2, PRPF3, PRR9, PRUNE1, PSMB4, PSMD4, PTGFRN, PYGO2, RAB13, RAB25, RBM8A, REG4, RFX5, RHBG, RIIAD1, RIT1, RNF115, RORC, RPRD2, RPS27, RPTN, RUMY2, RUMY4, RUSC1, RXFP4, S100A1, S100A10, S100A11, S100A12, S100A13, S100A14, S100A16, S100A2, S100A3, S100A4, S100A5, S100A6, S100A7, S100A7A, S100A8, S100A9, SCAMP3, SCNM1, SEC22B, SELENBP1, SEMA4A, SEMA6C, SETDB1, SF3B4, SHC1, SHE, SLC22A15, SLC25A44, SLC27A3, SLC39A1, SLC50A1, SMCP, SMG5, SNAPIN, SNX27, SPAG17, SPRR1A, SPRR1B, SPRR2A, SPRR2B, SPRR2D, SPRR2E, SPRR2F, SPRR2G, SPRR3, SPRR4, SRGAP2B, SSR2, SV2A, SYT11, TARS2, TBX15, TCHH, TCHHL1, TDRD10, TDRKH, TENT5C, THBS3, THEM4, THEM5, TIPE2, TMEM79, TMOD4, TNFAIP8L2-SCNM1, TPM3, TRIM45, TRIM46, TSACC, TTF2, TUFT1, TXNIP, UBAP2L, UBE2Q1, UBQLN4, VANGL1, VHLL, VPS45, VPS72, VTCN1, WARS2, WDR3, YY1AP1, ZBTB7B, ZNF687, ZNF697

Column: 41467_2022_31430_MOESM5_ESM.xlsx-GISTIC2_0-9p21_3
Caption: either had allogeneic stem cell transplants (allo-SCT), or had low tumor purity (<20%) following CD1**3**  Supplementary Data 3
Genes (67): ACER2, ACO1, ADAMTSL1, ANKRD18B, APTX, AQP3, AQP7, B4GALT1, BAG1, BNC2, C9orf72, CAAP1, CCDC171, CDKN2A, CDKN2B, CHMP5, CNTLN, DENND4C, DMRTA1, DNAJA1, ELAVL2, EQTN, FOCAD, HACD4, HAUS6, IFNA1, IFNA10, IFNA13, IFNA14, IFNA16, IFNA17, IFNA2, IFNA21, IFNA4, IFNA5, IFNA6, IFNA7, IFNA8, IFNB1, IFNE, IFNK, IFNW1, IFT74, KLHL9, LINGO2, LRRC19, MLLT3, MOB3B, MTAP, NDUFB6, NFX1, NOL6, PLAA, PLIN2, RIGI, RPS6, RRAGA, SAXO1, SH3GL2, SLC24A2, SMU1, SPINK4, TAF1L, TEK, TMEM215, TOPORS, TUSC1

Column: 41467_2022_31430_MOESM5_ESM.xlsx-GISTIC2_0-14q32_32
Caption: either had allogeneic stem cell transplants (allo-SCT), or had low tumor purity (<20%) following CD1**3**  Supplementary Data 3
Genes (31): ADSS1, AMN, ANKRD9, ASPG, ATP5MJ, BAG5, C14orf180, CDC42BPB, CINP, CKB, COA8, EIF5, EXOC3L4, INF2, KIF26A, KLC1, MARK3, MOK, PPP1R13B, RCOR1, SIVA1, TDRD9, TECPR2, TMEM179, TNFAIP2, TRAF3, TRMT61A, WDR20, XRCC3, ZFYVE21, ZNF839

Column: 41467_2022_31430_MOESM5_ESM.xlsx-GISTIC2_0-12p13_2
Caption: either had allogeneic stem cell transplants (allo-SCT), or had low tumor purity (<20%) following CD1**3**  Supplementary Data 3
Genes (143): A2M, A2ML1, ACSM4, AICDA, APOBEC1, APOLD1, ARHGDIB, ART4, ATF7IP, ATN1, BCL2L14, BORCS5, C12orf57, C12orf60, C1R, C1RL, C1S, C3AR1, CD163, CD163L1, CD4, CD69, CDCA3, CDKN1B, CLEC12A, CLEC12B, CLEC1A, CLEC1B, CLEC2A, CLEC2B, CLEC2D, CLEC4A, CLEC4C, CLEC4D, CLEC4E, CLEC6A, CLEC7A, CLEC9A, CLSTN3, COPS7A, CREBL2, DDX47, DERA, DPPA3, DUSP16, EMG1, EMP1, ENO2, EPS8, ERP27, ETV6, FAM234B, FAM90A1, FOXJ2, GABARAPL1, GDF3, GNB3, GPR162, GPR19, GPRC5A, GPRC5D, GRIN2B, GSG1, GUCY2C, H2AJ, H4C16, HEBP1, KLRB1, KLRC1, KLRC2, KLRC3, KLRC4, KLRC4-KLRK1, KLRD1, KLRF1, KLRF2, KLRG1, KLRK1, LAG3, LMO3, LPCAT3, LRP6, LRRC23, M6PR, MAGOHB, MANSC1, MFAP5, MGP, MGST1, MLF2, NANOG, NANOGNB, NECAP1, OLR1, P3H3, PDE6H, PEX5, PHB2, PHC1, PIANP, PLBD1, PRB1, PRB2, PRB3, PRB4, PRH1, PRH2, PRR4, PTMS, PTPN6, PTPRO, PZP, RBP5, RERG, RERGL, RIMKLB, SLC15A5, SLC2A14, SLC2A3, SMCO3, SPSB2, STRAP, STYK1, TAS2R10, TAS2R13, TAS2R14, TAS2R19, TAS2R20, TAS2R30, TAS2R31, TAS2R42, TAS2R43, TAS2R46, TAS2R50, TAS2R7, TAS2R8, TAS2R9, TMEM52B, TPI1, USP5, WBP11, YBX3, ZNF705A

Column: 41467_2022_31430_MOESM5_ESM.xlsx-GISTIC2_0-4p16_1
Caption: either had allogeneic stem cell transplants (allo-SCT), or had low tumor purity (<20%) following CD1**3**  Supplementary Data 3
Genes (98): ABLIM2, ACOX3, ADD1, ADRA2C, AFAP1, ASPNAT, ATP5ME, BLOC1S4, CFAP184, CLNK, CPLX1, CPZ, CRMP1, CTBP1, CYTL1, DEFB131A, DGKQ, DOK7, DRD5, EVC, EVC2, FAM193A, FAM53A, FGFR3, FGFRL1, GAK, GPR78, GRK4, GRPEL1, HAUS3, HGFAC, HMX1, HS3ST1, HTRA3, HTT, IDUA, JAKMIP1, KIAA0232, LETM1, LRPAP1, LYAR, MAEA, MAN2B2, MRFAP1, MRFAP1L1, MSANTD1, MSX1, MXD4, MYL5, NELFA, NICOL1, NOP14, NSD2, NSG1, OTOP1, PCGF3, PDE6B, PIGG, POLN, PPP2R2C, PSAPL1, RAB28, RGS12, RNF212, RNF4, S100P, SH3BP2, SH3TC1, SLBP, SLC26A1, SLC2A9, SLC49A3, SLC75A1, SORCS2, SPON2, STK32B, STX18, TACC3, TADA2B, TBC1D14, TMEM128, TMEM129, TMEM175, TNIP2, TRMT44, USP17L2, USP17L5, UVSSA, WDR1, WFS1, ZBTB49, ZFYVE28, ZNF141, ZNF518B, ZNF595, ZNF718, ZNF721, ZNF732

Column: 41467_2022_31430_MOESM5_ESM.xlsx-GISTIC2_0-16q21
Caption: either had allogeneic stem cell transplants (allo-SCT), or had low tumor purity (<20%) following CD1**3**  Supplementary Data 3
Genes (170): AARS1, ACD, ADAMTS18, ADAT1, AGRP, AP1G1, ATP6V0D1, ATXN1L, B3GNT9, BCAR1, BEAN1, C16orf86, CA7, CALB2, CARMIL2, CBFB, CDH1, CDH11, CDH16, CDH3, CDH5, CDH8, CENPT, CES2, CES3, CES4A, CFAP20, CFAP263, CFDP1, CHST4, CHST5, CHST6, CHTF8, CIAO2B, CKLF, CKLF-CMTM1, CLEC18A, CLEC18B, CLEC18C, CLEC3A, CMTM1, CMTM2, CMTM3, CMTM4, CMTR2, CNOT1, CNTNAP4, COG4, COG8, CSNK2A2, CTCF, CTRB1, CTRB2, CTRL, CYB5B, DDX19A, DDX19B, DDX28, DHODH, DHX38, DPEP2, DPEP3, DUS2, DYNC1LI2, E2F4, EDC4, ELMO3, ENKD1, ESRP2, EXOC3L1, EXOSC6, FA2H, FBXL8, FCSK, FHOD1, GABARAPL2, GFOD2, GINS3, GLG1, GOT2, HAS3, HP, HPR, HSD11B2, HSF4, HYDIN, IL34, IST1, KARS1, KCTD19, LCAT, LDHD, LRRC36, MARVELD3, MATCAP1, MLKL, MMP15, MON1B, MTSS2, NAE1, NDRG4, NFAT5, NFATC3, NIP7, NOB1, NOL3, NQO1, NRN1L, NUDT7, NUTF2, PARD6A, PDF, PDP2, PDPR, PHAF1, PHLPP2, PKD1L3, PLA2G15, PLEKHG4, PMFBP1, PRMT7, PRSS54, PSKH1, PSMB10, PSMD7, RANBP10, RFWD3, RIPOR1, RRAD, SETD6, SF3B3, SLC12A4, SLC38A7, SLC7A6, SLC7A6OS, SLC9A5, SMPD3, SNTB2, ST3GAL2, SYCE1L, TANGO6, TAT, TERB1, TERF2, TERF2IP, THAP11, TK2, TMED6, TMEM170A, TMEM208, TMEM231, TPPP3, TRADD, TSNAXIP1, TXNL4B, UTP4, VAC14, VAT1L, VPS4A, WDR59, WWOX, WWP2, ZDHHC1, ZFHX3, ZFP1, ZFP90, ZNF19, ZNF23, ZNF821, ZNRF1

Column: 41467_2022_31430_MOESM5_ESM.xlsx-GISTIC2_0-20p13
Caption: either had allogeneic stem cell transplants (allo-SCT), or had low tumor purity (<20%) following CD1**3**  Supplementary Data 3
Genes (73): ADRA1D, ANKEF1, AP5S1, BANF2, BFSP1, BMP2, BTBD3, CDS2, CFAP61, CHGB, CRLS1, CRNKL1, DSTN, DTD1, DZANK1, ESF1, FERMT1, FLRT3, GPCPD1, HAO1, INSM1, ISM1, JAG1, KIF16B, KIZ, LAMP5, LRRN4, MACROD2, MAVS, MCM8, MGME1, MKKS, NAA20, NDUFAF5, NKX2-4, OTOR, OVOL2, PAK5, PANK2, PCNA, PCSK2, PET117, PLCB1, PLCB4, POLR3F, PRND, PRNP, PROKR2, RALGAPA2, RASSF2, RBBP9, RIN2, RNF24, RRBP1, SCP2D1, SEC23B, SEL1L2, SHLD1, SLC23A2, SLC24A3, SLX4IP, SMIM26, SMOX, SNAP25, SNRPB2, SNX5, SPTLC3, TASP1, TMEM230, TMX4, TRMT6, XRN2, ZNF133

Column: 41467_2022_31430_MOESM5_ESM.xlsx-GISTIC2_0-16p13_3
Caption: either had allogeneic stem cell transplants (allo-SCT), or had low tumor purity (<20%) following CD1**3**  Supplementary Data 3
Genes (103): ABAT, ABCA3, ADCY9, ALG1, AMDHD2, ANKS3, ATF7IP2, ATP6V0C, BICDL2, BRICD5, C16orf89, C16orf90, C16orf96, CARHSP1, CCNF, CDIP1, CEMP1, CLDN6, CLDN9, CORO7, CORO7-PAM16, CREBBP, DNAAF8, DNAJA3, DNASE1, DNASE1L2, E4F1, ECI1, EEF2KMT, ELOB, EMP2, FLYWCH1, FLYWCH2, GLIS2, GLYR1, GREP1, GRIN2A, HAPSTR1, HCFC1R1, HMOX2, IFT38, IL32, KCTD5, KREMEN2, MEFV, METTL22, MGRN1, MLST8, MMP25, NAA60, NAGPA, NLRC3, NMRAL1, NTN3, NUBP1, NUDT16L1, OR1F1, OR2C1, PAM16, PAQR4, PDPK1, PGP, PKMYT1, PMM2, PPL, PRSS21, PRSS22, PRSS27, PRSS33, PRSS41, RBFOX1, RNPS1, ROGDI, SEC14L5, SLX4, SRL, SRRM2, TBC1D24, TEDC2, TEKT5, TFAP4, THOC6, TIGD7, TMEM114, TMEM186, TNFRSF12A, TRAP1, TVP23A, UBALD1, UBN1, USP7, VASN, ZG16B, ZNF174, ZNF200, ZNF205, ZNF213, ZNF263, ZNF500, ZNF597, ZNF75A, ZSCAN10, ZSCAN32

Column: 41467_2022_31430_MOESM5_ESM.xlsx-GISTIC2_0-4q21_21
Caption: either had allogeneic stem cell transplants (allo-SCT), or had low tumor purity (<20%) following CD1**3**  Supplementary Data 3
Genes (120): ADAMTS3, AFM, AFP, ALB, AMBN, AMTN, ANKRD17, ANTXR2, ANXA3, AREG, ART3, BMP2K, BMP3, BTC, CABS1, CCDC158, CCNG2, CCNI, CDKL2, CFAP299, CNOT6L, COPS4, COQ2, COX18, CSN1S1, CSN2, CSN3, CXCL1, CXCL10, CXCL11, CXCL13, CXCL2, CXCL3, CXCL5, CXCL6, CXCL8, CXCL9, DCK, ENAM, ENOPH1, EPGN, EREG, FAM47E, FAM47E-STBD1, FDCSP, FGF5, FRAS1, G3BP2, GC, GK2, GRSF1, HELQ, HNRNPD, HNRNPDL, HPSE, HTN1, HTN3, JCHAIN, LIN54, MOB1B, MRPL1, MRPS18C, MTHFD2L, MUC7, NAA11, NAAA, NPFFR2, NUP54, ODAM, ODAPH, OPRPN, PAQR3, PARM1, PF4, PF4V1, PLAC8, PPBP, PPEF2, PRDM8, PRKG2, PRR27, RASGEF1B, RASSF6, RCHY1, RUFY3, SCARB2, SCD5, SDAD1, SEC31A, SHROOM3, SLC4A4, SMR3A, SMR3B, SOWAHB, STATH, STBD1, SULT1B1, SULT1E1, SYT16, THAP6, THAP9, TMEM150C, TMPRSS11A, TMPRSS11B, TMPRSS11D, TMPRSS11E, TMPRSS11F, UGT2A1, UGT2A2, UGT2A3, UGT2B10, UGT2B11, UGT2B15, UGT2B17, UGT2B28, UGT2B4, UGT2B7, USO1, UTP3, YTHDC1

Column: 41467_2022_31430_MOESM5_ESM.xlsx-GISTIC2_0-22q12_1
Caption: either had allogeneic stem cell transplants (allo-SCT), or had low tumor purity (<20%) following CD1**3**  Supplementary Data 3
Genes (43): ADORA2A, ASPHD2, CABIN1, CCDC117, CHEK2, CRYBA4, CRYBB1, CRYBB2, CRYBB3, DDT, DDTL, DERL3, GGT1, GGT5, GRK3, GSTT1, GSTT2, GSTT2B, GSTT4, GUCD1, HPS4, HSCB, KIAA1671, LHFPL7, LOC391322, LRRC75B, MIF, MN1, MYO18B, PITPNB, PIWIL3, SEZ6L, SGSM1, SLC2A11, SNRPD3, SPECC1L, SRRD, SUSD2, TFIP11, TPST2, TTC28, UPB1, XBP1

Column: 41467_2022_31430_MOESM5_ESM.xlsx-GISTIC2_0-20q13_2
Caption: either had allogeneic stem cell transplants (allo-SCT), or had low tumor purity (<20%) following CD1**3**  Supplementary Data 3
Genes (97): ACOT8, ADNP, ARFGEF2, ATP9A, B4GALT5, BCAS1, BCAS4, CBLN4, CD40, CDH22, CEBPB, CSE1L, CTSA, CYP24A1, DBNDD2, DDX27, DNTTIP1, DOK5, DPM1, ELMO2, EPPIN, EPPIN-WFDC6, EYA2, KCNB1, KCNG1, KCNS1, MATN4, MC3R, MIMS2, MMP9, MOCS3, NCOA3, NCOA5, NEURL2, NFATC2, OCSTAMP, PABPC1L, PARD6B, PCIF1, PEDS1, PEDS1-UBE2V1, PFDN4, PI3, PIGT, PLTP, PREX1, PTGIS, PTPN1, RBPJL, RIPOR3, RNF114, SALL4, SDC4, SEMG1, SEMG2, SLC12A5, SLC13A3, SLC2A10, SLC35H1, SLC9A8, SLPI, SNAI1, SNX21, SPATA2, SPATA25, SPINT3, SPINT4, STAU1, STK4, SULF2, SYS1, TNNC2, TOMM34, TP53RK, TP53TG5, TSHZ2, UBE2C, UBE2V1, WFDC10A, WFDC10B, WFDC11, WFDC12, WFDC13, WFDC2, WFDC3, WFDC5, WFDC6, WFDC8, WFDC9, ZFP64, ZMYND8, ZNF217, ZNF334, ZNF335, ZNFX1, ZSWIM1, ZSWIM3

Column: 41467_2022_31430_MOESM5_ESM.xlsx-GISTIC2_0-2p23_3
Caption: either had allogeneic stem cell transplants (allo-SCT), or had low tumor purity (<20%) following CD1**3**  Supplementary Data 3
Genes (13): ADCY3, ASXL2, CENPO, DNAJC27, DNMT3A, DTNB, EFR3B, GAREM2, HADHA, KIF3C, POMC, PTRHD1, RAB10

Column: 41467_2022_31430_MOESM5_ESM.xlsx-GISTIC2_0-7p22_2
Caption: either had allogeneic stem cell transplants (allo-SCT), or had low tumor purity (<20%) following CD1**3**  Supplementary Data 3
Genes (36): ACTB, AIMP2, AMZ1, AP5Z1, BRAT1, CARD11, CCZ1, CHST12, CYTH3, EIF2AK1, EIF3B, FBXL18, FOXK1, FSCN1, GNA12, IQCE, LFNG, MMD2, MRM2, NUDT1, OCM, PAPOLB, PMS2, RADIL, RBAK, RBAK-RBAKDN, RNF216, RSPH10B, RSPH10B2, SDK1, SLC29A4, SNX8, TNRC18, TTYH3, USP42, WIPI2

Column: 41467_2022_31430_MOESM5_ESM.xlsx-GISTIC2_0-10q24_32
Caption: either had allogeneic stem cell transplants (allo-SCT), or had low tumor purity (<20%) following CD1**3**  Supplementary Data 3
Genes (22): ACTR1A, ARL3, ARMH3, C10orf95, CUEDC2, ELOVL3, FBXL15, GBF1, HPS6, KCNIP2, LDB1, NFKB2, NOLC1, NPM3, OGA, PITX3, PPRC1, PSD, SFXN2, SLC68A1, SUFU, TRIM8

Column: 41467_2022_31430_MOESM5_ESM.xlsx-GISTIC2_0-Xq21_33
Caption: either had allogeneic stem cell transplants (allo-SCT), or had low tumor purity (<20%) following CD1**3**  Supplementary Data 3
Genes (16): ARL13A, CENPI, CSTF2, DRP2, NOX1, PCDH19, RPA4, SRPX2, SYTL4, TAF7L, TIMM8A, TMEM35A, TNMD, TRMT2B, TSPAN6, XKRX

Column: 41467_2022_31430_MOESM5_ESM.xlsx-GISTIC2_0-12q24_33
Caption: either had allogeneic stem cell transplants (allo-SCT), or had low tumor purity (<20%) following CD1**3**  Supplementary Data 3
Genes (52): AACS, ADGRD1, ANKLE2, ATP6V0A2, BRI3BP, CCDC92, CHFR, DDX51, DDX55, DHX37, DNAH10, EIF2B1, EP400, FBRSL1, FZD10, GALNT9, GLT1D1, GOLGA3, GTF2H3, MMP17, NCOR2, NOC4L, P2RX2, PGAM5, PIWIL1, POLE, PUS1, PXMP2, RAN, RFLNA, RILPL1, RILPL2, RIMBP2, SCARB1, SFSWAP, SLC15A4, SNRNP35, STX2, TCTN2, TMED2, TMEM132B, TMEM132C, TMEM132D, UBC, ULK1, ZNF10, ZNF140, ZNF26, ZNF268, ZNF605, ZNF664, ZNF84

Column: 41467_2022_31430_MOESM5_ESM.xlsx-GISTIC2_0-4p15_2
Caption: either had allogeneic stem cell transplants (allo-SCT), or had low tumor purity (<20%) following CD1**3**  Supplementary Data 3
Genes (66): ADGRA3, ANAPC4, ARAP2, BOD1L1, BST1, C1QTNF7, CC2D2A, CCDC149, CCKAR, CD38, CLRN2, CPEB2, DCAF16, DHX15, DTHD1, FAM114A1, FAM184B, FBXL5, FGFBP1, FGFBP2, GBA3, KCNIP4, KLB, KLF3, KLHL5, LAP3, LCORL, LDB2, LGI2, LIAS, MED28, NCAPG, NWD2, PACRGL, PCDH7, PGCKA1, PGM2, PI4K2B, PPARGC1A, PROM1, PTTG2, QDPR, RBPJ, RELL1, RFC1, RPL9, SEL1L3, SEPSECS, SLC34A2, SLIT2, SMIM14, SMIM20, SOD3, STIM2, TAPT1, TBC1D1, TBC1D19, TLR1, TLR10, TLR6, TMEM156, UBE2K, UGDH, WDR19, ZBED11, ZCCHC4

Column: 41467_2022_31430_MOESM5_ESM.xlsx-GISTIC2_0-8q23_1
Caption: either had allogeneic stem cell transplants (allo-SCT), or had low tumor purity (<20%) following CD1**3**  Supplementary Data 3
Genes (73): AARD, ABRA, ANGPT1, ANXA13, ATAD2, ATP6V1C1, AZIN1, BAALC, C8orf76, COL14A1, COLEC10, CSMD3, CTHRC1, DCAF13, DCSTAMP, DEPTOR, DERL1, DPYS, DSCC1, EBAG9, EIF3E, EIF3H, EMC2, ENPP2, ENY2, EXT1, FAM91A1, FBXO32, FER1L6, FZD6, HAS2, KCNV1, KLF10, KLHL38, LRP12, MAL2, MED30, MRPL13, MTBP, MTSS1, NDUFB9, NSMCE2, NTAQ1, NUDCD1, ODF1, OXR1, PKHD1L1, RAD21, RIMS2, RNF139, RSPO2, SACK1A, SAMD12, SLC25A32, SLC30A8, SNTB1, SQLE, SYBU, TAF2, TATDN1, TBC1D31, TMEM65, TMEM74, TNFRSF11B, TRHR, TRPS1, TYW2, UTP23, WASHC5, ZFPM2, ZHX1, ZHX2, ZNF572

Column: 41467_2022_31430_MOESM5_ESM.xlsx-GISTIC2_0-5q31_1
Caption: either had allogeneic stem cell transplants (allo-SCT), or had low tumor purity (<20%) following CD1**3**  Supplementary Data 3
Genes (94): ACSL6, ADAMTS19, AFF4, ALDH7A1, AP3S1, APC, ATG12, C5orf15, C5orf63, CAMK4, CCDC112, CCNI2, CDC42SE2, CDO1, CEP120, CHSY3, COMMD10, CSF2, CSNK1G3, CTXN3, DCP2, DMXL1, DTWD2, EPB41L4A, FAM170A, FBN2, FEM1C, FNIP1, FSTL4, FTMT, GDF9, GRAMD2B, HINT1, HSD17B4, HSPA4, IL13, IL3, IL4, IL5, IRF1, ISOC1, KCNN2, KIF3A, LEAP2, LMNB1, LOX, LVRN, LYRM7, MAN2A1, MCC, MEGF10, NREP, P4HA2, PDLIM4, PGGT1B, PHAX, PJA2, PPIC, PRDM6, PRR16, PRRC1, RAD50, RAPGEF6, REEP5, SEMA6A, SHROOM1, SLC12A2, SLC22A4, SLC22A5, SLC25A46, SLC27A6, SNCAIP, SNX2, SNX24, SOWAHA, SPMIP10, SRFBP1, SRP19, STARD4, TICAM2, TMED7, TMED7-TICAM2, TMEM232, TNFAIP8, TRIM36, TSLP, TSSK1B, UQCRQ, VDAC1, WDR36, YTHDC2, ZCCHC10, ZNF474, ZNF608

Column: 41467_2022_31430_MOESM5_ESM.xlsx-GISTIC2_0-17q11_2
Caption: either had allogeneic stem cell transplants (allo-SCT), or had low tumor purity (<20%) following CD1**3**  Supplementary Data 3
Genes (109): AATF, ACACA, AP2B1, ARHGAP23, ARL5C, ASIC2, C17orf75, C17orf78, CACNB1, CCL1, CCL11, CCL13, CCL14, CCL15, CCL16, CCL18, CCL2, CCL23, CCL3, CCL3L1, CCL3L3, CCL4, CCL4L1, CCL4L2, CCL5, CCL7, CCL8, CCT6B, CDK12, CDK5R1, CISD3, CWC25, DDX52, DHRS11, DUSP14, EPOP, ERBB2, FBXL20, FBXO47, FNDC8, GAS2L2, GGNBP2, GPR179, HEATR9, HNF1B, LASP1, LHX1, LIG3, LRRC37B, LYZL6, MED1, MIEN1, MLLT6, MMP28, MRM1, MRPL45, MYO19, MYO1D, NEUROD2, NLE1, PCGF2, PEX12, PGAP3, PGBDF, PIGW, PIP4K2B, PLXDC1, PNMT, PPP1R1B, PSMB3, PSMD11, RAD51D, RASL10B, RDM1, RFFL, RHBDL3, RHOT1, RPL19, RPL23, SLC35G3, SLFN11, SLFN12, SLFN12L, SLFN13, SLFN14, SLFN5, SOCS7, SPACA3, SPMAP1, SRCIN1, STAC2, STARD3, SUZ12, SYNRG, TADA2A, TAF15, TBC1D3, TBC1D3B, TBC1D3C, TBC1D3F, TBC1D3G, TBC1D3H, TCAP, TMEM132E, TMEM98, UNC45B, ZNF207, ZNF830, ZNHIT3
